Gene lists read by software from the paper's tables and supplementary files (Rummagene). Names were converted to human gene symbols, whatever the organism studied; row order is not kept.

Genes (459): RNF138, ANOS1, FBXW10B, ZC3H6, CLDN7, FOLR1, RFC3, SLC1A4, PARP12, DDX60, GRIK2, DOCK2, SHCBP1, ZNF33A, SPAG5, OARD1, DNAJC24, EBI3, NCAPG2, BRI3, CBLB, MOCOS, TNFRSF1B, HMGN2, CALCR, KIFC1, ARID5B, PRDM8, AGMAT, SLC27A1, ID3, SMAD7, GALNT6, DNASE1L1, YPEL2, MBOAT1, TOMM34, SAMD9L, NDST3, OR2B6, KIF14, E2F8, TMPO, DMBT1, KRT27, KITLG, SLC40A1, MCAM, KIRREL1, TNS2, MERTK, AGR2, CAMK4, CYP2E1, NAA50, TMEM245, MRAS, SLC33A2, MCM3, NLRP3, PLAG1, TAP2, APRT, PDCD1LG2, DHRS11, VASN, CDKN1B, FUCA1, HAS3, ESPL1, ECH1, CCNA1, RNF182, DNAJC9, TTLL7, ZNF850, PDK4, NCMAP, TOB1, ADGRG1, GASK1B, OAS3, C3, THNSL1, SELPLG, EDEM2, MIA2, NEK5, DEPP1, SLC26A2, KIF23, KCTD20, CIT, HNRNPA1L2, CEP97, DHRS3, EPHB2, ARL13B, MAK16, RUVBL1, MOCS3, PAQR5, LUM, HDAC5, SGO2, SLC12A2, ZNF185, TMEM170A, MUC1, CHI3L2, SYDE1, NUDT13, NDC1, GPR137B, PBK, PCNA, GSKIP, STARD4, NCAPG, PPP1R3B, PPARGC1A, HSD17B3, EEIG2, RFTN1, PRRG4, MMD, CENPK, TMEM184A, TCN2, CDH3, SMIM14, SLC16A4, PM20D2, WDR62, CCNB2, KCND1, RFK, DSCC1, CHRNA5, CHML, SEC31B, BICD2, SLC25A20, FLRT2, OPN3, PIMREG, TMOD2, NDUFA7, COPZ2, DUSP1, ZNF248, VSIG1, TMEM71, WDR41, FBXW10, INPP4B, MAPK8IP3, XPA, RUMY3, TRAPPC6A, ATP6V0D2, ZWINT, PIGA, BET1L, ELK3, MELK, SLC36A4, TSLIG3A, UBR7, SLC23A3, CHRNB1, KIF4A, BAMBI, NXPE3, SELENOI, SSX2IP, PLXDC2, NUF2, FST, SESN3, CCDC30, AQP5, SLC38A4, FYTTD1, RAB15, ZNF367, CDC25C, WDR76, GMNN, SHC3, NASP, CSF2, SCNN1A, ADAM17, CYB5B, LAPTM5, CIITA, FAM111A, FAM241A, ZNF91, SLC25A15, PLCE1, OTUD4, RBPMS2, SAA1, IL37, ID1, NGRN, SLC7A11, CDCA7, RASSF2, GKN2, PMEPA1, PSORS1C1, CD22, CD24, ZNF608, MAN2A1, LCOR, TCN1, HERC6, DNAH1, TROAP, SAA2, ZNF610, RNASE3, ENTPD3, IRX3, RAC3, RPL31, APAF1, GPR68, KLHL15, RAPGEF2, APCDD1L, ARMC12, PITPNC1, TYMS, ARGFX, ARHGAP11B, MIS18A, YWHAG, UBE2C, MYEOV, OLFML2B, MR1, TGM5, C19orf18, ROBO4, SDR16C5, HSPG2, CFAP418, QNG1, VSTM2L, HYCC1, ITGA10, IFITM10, PTK6, EVI2A, ZNF581, CCDC159, MB, CCP110, TFAP2A, SLC25A40, SACS, CCDC125, ADHFE1, LGR4, OMA1, TPTE, FANCE, CLIC3, CXCL8, RHPN2, PLEKHF1, DSEL, ACKR3, RASA4, MRPS10, SAMTOR, IER5L, BLOC1S6, ZNF397, AGK, CHAF1B, CPEB2, CRK, PTP4A3, MMGT1, CFH, BROX, RAI14, MCRIP2, SOX4, B3GLCT, CREB3L3, LURAP1L, ID4, ARPP19, ADAM2, CKAP2L, APMAP, LLGL2, BUB1, THAP10, EIF5A2, ZC3H12C, HIC1, GLS, NUCKS1, FBP1, CCL2, WT1, ACBD4, F2RL1, PHF19, PLLP, TSPAN13, CENPF, KNL1, CHRDL1, COL1A2, CD82, PTTG1, CD83, FBXL13, CXCL11, MCM10, CD14, ETV4, SPC25, OR8H2, ANXA8L1, CCR1, ST8SIA1, ARHGEF10, TMEM144, ARRDC4, TSPAN8, ADAM28, ASPM, TNFRSF11B, ATM, CELA2B, IL1R1, SCARA3, MMS22L, ANP32E, GLT8D2, BCAT1, PLXNB3, LRRC15, NEK2, EPDR1, ST3GAL5, C5orf34, CAPN3, ZNF83, MLLT11, DLGAP5, LIPT1, SMTN, CDK6, TEAD2, HELLS, MMP1, UHMK1, SLC4A5, SKA1, IL1A, OLFML3, CDCA5, OTULINL, NAV2, THBD, TRUB1, DEPDC1B, ZNF616, NBN, TMEM141, KAZALD1, TSEN15, CBX1, PIK3C2B, PTPRJ, RAB38, CEMIP2, FOXP2, DNAL1, PARM1, ATP8A1, KBTBD7, TMEM150C, SSBP2, BRCA2, RNASE1, PDZD8, ANXA8, GBP4, PARPBP, MPLKIP, ITPKC, HS3ST3B1, WNK3, SLC29A3, SLC39A11, PRRT1, RAD54L, RNFT2, ESAM, CPA4, MRPL48, SCN5A, PSPN, UCN2, FAM111B, SMAD6, IQGAP3, IL6, CDC45, DPP4, TLCD2, CRLF2, EFCAB13, MYH10, AOX1, SNX18, ABCC3, SEMA3D, CLSPN, GINS1, PUDP, ABHD10, NAV3, KIF4B, EDEM3, PBXIP1, MFSD2A, ZNF596, RUMY4, PRC1, SPANXC, GINS2, SMC2, TMEM45A, MIGA1, CRLF3, KIF2C, GPRC5C, TRPS1, SLC7A1, ACP3, CRISPLD2, GPR3, RECK, POLA1, B3GNT2, LIN7C
Column: elife07270s001.xlsx-1A-Unnamed_2
Caption: genes showed equivalent regulation between siATM and si mutant p53 cells (Figure 4A and **Supplementary file 1A,B**)  Gene expression analysis. (A) Differentially expressed genes in siATM MDA-MB-231 cells. MDA-MB-231 cells depleted for ATM were analyzed for gene expression using Affymetrix GeneChip Human Gene 2.0 ST array. The gene list was generated from Affymetrix Transcriptome Analysis Concole (TAC) software. (B) Differentially expressed genes in si mutant p53 MDA-MB-231 cells. This gene list is generated as in A. (C) Genes regulated by both ATM and mutant p53 in MDA-MB-231 cells. This gene list was generated from data in A and B by choosing genes regulated similarly by both ATM and mutant p53.DOI: http://dx.doi.org/10.7554/eLife.07270.022

Genes (188): GPR63, NES, MYCBP2, TSPAN13, KYNU, ACTBL2, CFB, SLC7A11, MEST, MBNL3, MT1F, NANOS1, LFNG, SLCO4A1, RHOJ, INHBB, NUDT4B, TXNDC16, RASSF3, IGFBP1, B4GALT3, SLC35B4, RABAC1, FRRS1, PEG10, PIGY, TMEM71, MAGEF1, UHMK1, DIRAS3, PDCD10, SMAD4, EVI2B, MAK16, RGS2, SEMA3D, ADGRL2, DENND6A, EAF1, PTCH1, UNC13B, CDK15, PDZK1IP1, CALCR, CHIC1, ATP6AP2, ANG, ID3, POLR1H, JPT1, C4B, SERPINA3, BMF, FBXO36, POLR3G, DENR, GATA3, C4orf46, OPN3, GPR68, YAP1, LOXL4, PPARGC1A, NDST3, MIS12, PRR16, KDM1B, YOD1, CD14, GPR137C, SERTAD4, RGCC, GDF15, ADAMTS6, EOGT, ZFYVE9, CD164, CXCL10, STC1, CPM, MNS1, ASIC1, ICAM1, CXCL8, TLCD1, SNX7, KLHL8, BTBD8, CASP7, PI4K2B, RASA1, EVI2A, LRRCC1, GMPR2, LRATD2, SLFN5, CHI3L2, CMKLR1, PHLPP2, CCDC68, OR2A7, CDK19, SLC39A9, PRSS1, CMPK1, MGLL, CCNA1, ZNF138, CEP162, TMEM144, GFPT2, LPGAT1, HKDC1, PLSCR4, MTMR14, DNER, ADM, HMGCS1, PTX3, ERLEC1, INIP, ADGRG1, IMPA1, TMEM41B, CCL2, CYP2J2, VPS4B, RPRD1A, EGF, CRLF2, FZD3, TMEM87A, SLIT2, INSIG2, FNIP2, IL22RA1, ADAMTS1, SAA2, BBS4, CSGALNACT2, PIK3C2B, FST, ACER2, APCDD1L, CEP19, OCRL, MMP1, HSD3B1, TAF12, SCD5, CXCL11, CSF2, OLFML2A, SLC35E1, NACC1, NAV3, C4A, EID1, MTMR6, IFTAP, PGM2L1, MTMR2, LPXN, PSG5, HYKK, CCDC122, CCDC126, IRX3, C3, NAA30, SYT2, IFNA13, TP53, KLRC4-KLRK1, AQP5, OARD1, STK39, TGM2, HECTD2, FAM227B, MICA, SLC29A3, ADGRG6, B4GALT6, NANP, BIRC3, YRDC, SEMA6B
Column: elife07270s001.xlsx-1B-Unnamed_2

Genes (31): CCL2, C3, TMEM144, OPN3, SLC29A3, CXCL8, TSPAN13, PIK3C2B, TMEM71, MAK16, SEMA3D, NDST3, PPARGC1A, EVI2A, CXCL11, CALCR, AQP5, IRX3, ID3, SAA2, NAV3, CSF2, GPR68, CRLF2, UHMK1, MMP1, APCDD1L, CCNA1, CHI3L2, FST, ADGRG1
Column: elife07270s001.xlsx-1C-Unnamed_3

Paper: PMC4463759
